Source: Rummagene, which extracts columns of genes from supplementary tables. Genes are given as human symbols even where the study used another organism, and not in the table's order.

Genes (68): CHI3L1 C1R VNN1 NLRP10 IFIH1 TEC IFIT2 TSPAN2 NLRP3 CXCL6 CCL26 HLA-DRA HLA-DRB5 IL7R TGFBR3 ROBO1 SPON2 PTGER4 SCN9A AMOT APOL3 CFD S100A9 SECTM1 P2RX7 CCRL2 OAS1 CD74 CD55 ADARB1 SPP1 EPHA2 CSF1R CXCL14 FPR1 TNFRSF21 MBP IL12A PTGS1 C1S PAG1 TNFSF15 SPHK1 NGFR CFB TINAGL1 C3AR1 C1QB ERAP2 CIITA SBSPON S100A8 F2R SUSD4 BST2 CHST1 ITGB2 IFIT1 S1PR1 LSP1 HLA-DRB1 PRKCE C1QC SEMA7A ADORA1 GGT5 IFIT3 CFI
Column: v1.xml-Table_1-Unnamed_0

Genes (21): NRP2 PGF S1PR1 TBX4 EPHA2 ESM1 COL18A1 NRXN3 LAMA5 CCBE1 NDNF MEIS1 TEK MCAM EGF RAMP1 MEOX2 EPGN FGFR2 COL4A1 HOXB3
Column: v1.xml-Table_2-Unnamed_0

Genes (12): BMP4 IBSP TNC GPNMB MGP PENK DLX5 ITGA11 SEMA7A IGFBP5 EPHA2 SFRP1
Column: v1.xml-Table_3-Unnamed_0

Paper: PMC9354673
